Paper: PMC10683333
Gene lists read by software from the paper's tables and supplementary files (Rummagene). Names were converted to human gene symbols, whatever the organism studied; row order is not kept.

Column: 12967_2023_Article_4750.nxml--Target_gene
Caption: protein bands resolved from the IP samples using anti-ARID1A antibody versus isotype IgG (Fig. **2**)  Summary of all 74 unique ARID1A-interacting proteins identified by IP-MS/MSYWHAZRPS12RPS18RPSARPL3RPL31RPLP0ACTC1ACTBACTG1ENO1CASP14CTSDNUDT21CPSF7CCDC39SPRR1BPHGDHAPPL1DSPDDOSTRPN1DMDEEF1DEEF1GEIF4A1FLNBALDOAHNRNPCHNRNPDHNRNPH1HNRNPKH2AC7IGHG1ILKAPGVIN1ILF2MYH11OLFR143PCBP2PHB2PTGR1P4HBPDIA3S100A7S100A8S100A9PNPTATDN2HSP90AB2PPKMGDI2RAB11ARAB6ARBMXL1EWSR1SEMG1SEMG2SERPINB12SERPINB3SPRR2DSPRR2ESPTBN1SMARCC2CCT3SMARCA4TFRCVCPTUBA1BTUBBTUBB2BTUBB4BOTUB2VDAC1
Genes (8): ACTB, ARID1A, EGF, FGF1, FGF2, GAPDH, PDGFA, VEGFA

Column: 12967_2023_Article_4750.nxml--Gene_symbol
Genes (70): ACTB, ACTC1, ACTG1, ALDOA, APPL1, CASP14, CCDC39, CCT3, CPSF7, CTSD, DDOST, DMD, DSP, EEF1D, EEF1G, EIF4A1, ENO1, EWSR1, FLNB, GDI2, H2AC7, HNRNPC, HNRNPD, HNRNPH1, HNRNPK, ILF2, ILKAP, MYH11, NUDT21, OTUB2, P4HB, PCBP2, PDIA3, PHB2, PHGDH, PKM, PNP, PTGR1, RAB11A, RAB6A, RBMXL1, RPL3, RPL31, RPLP0, RPN1, RPS12, RPS18, RPSA, S100A7, S100A8, S100A9, SEMG1, SEMG2, SERPINB12, SERPINB3, SMARCA4, SMARCC2, SPRR1B, SPRR2D, SPRR2E, SPTBN1, TATDN2, TFRC, TUBA1B, TUBB, TUBB2B, TUBB4B, VCP, VDAC1, YWHAZ
